Source: Rummagene, which extracts columns of genes from supplementary tables. Genes are given as human symbols even where the study used another organism, and not in the table's order.

Genes (163): ACACA, ACVRL1, ADAR, AKT1S1, ANXA1, AR, ARAF, ATM, ATP5PD, ATR, BAD, BAK1, BAP1, BAX, BCL2, BCL2L1, BCL2L11, BECN1, BID, BRAF, BRCA2, CASP7, CASP8, CAV1, CCNB1, CCND1, CCNE1, CD274, CDH1, CDH2, CDKN1A, CDKN1B, CDKN2A, CHEK1, CHEK2, CLDN7, COL6A1, COPS5, COX4I1, CTNNB1, DIABLO, DIRAS3, DVL3, E2F1, EEF2, EEF2K, EGFR, EIF4E, EIF4EBP1, EIF4G1, ERBB2, ERBB3, ERCC1, ERRFI1, ESR1, ETS1, FASN, FN1, FOXM1, FOXO3, G6PD, GAB2, GAPDH, GATA3, GSK3B, GYS1, IGF1R, IGFBP2, INPP4B, IRS1, ITGA2, ITGB1, JUN, KAT2A, KDR, KIT, LCK, MAP2K1, MAP2K2, MAPK14, MAPK8, MAPK9, MCL1, MDM2, MET, MSH2, MSH6, MTOR, MYC, MYH11, MYH9, NAPSA, NDRG1, NF2, NKX2-1, NOTCH1, NRAS, NRG1, PARK7, PARP1, PCNA, PDCD4, PDGFRB, PDPK1, PEA15, PECAM1, PGR, PIK3R1, PMS2, PPIF, PREX1, PRKAA1, PRKCD, PTEN, PTGS2, PTK2, PXN, PYGB, RAB25, RAD50, RAD51, RAF1, RB1, RBM15, RELA, RICTOR, RPS6, RPS6KB1, RPTOR, SCD, SDHA, SERPINE1, SETD2, SHC1, SMAD1, SMAD3, SMAD4, SNAI1, SRC, SRSF1, STAT3, STAT5A, STMN1, SYK, TFRC, TGM2, TP53BP1, TSC1, TSC2, TWIST2, TYRO3, UBAC1, UGT1A1, UQCRC2, VDAC1, VHL, WWTR1, XRCC1, YAP1, YBX1, YWHAB, YWHAE, YWHAZ
Column: oncotarget-08-13792-s002.xlsx-Sheet1-Unnamed_3
Caption: assay, in eight EMSY-overexpressing cell lines (Figure 6B). Among 218 proteins and post-translational modifications (**Supplementary Table 1**)

Paper: PMC5355139
